Paper: PMC11999880 (part 3 of 3)
Gene lists read by software from the paper's tables and supplementary files (Rummagene). Names were converted to human gene symbols, whatever the organism studied; row order is not kept.

Column: CAC2-45-433-s001.xlsx-Suppl_Table_S8-Unnamed_1
Genes (90): SCG2 IL38 BEX1 RNF222 KRT36 COCH HTR6 NTS RND1 NPPC ITGBL1 SPRR2F S100A12 CYP4F3 ALOX12B LEMD1 GRIA4 PLA2G2A TMEM132E ADCY5 KIRREL2 L1TD1 FGF19 PRSS35 IL17C DNAJC5B PLCXD3 CYP1B1 MAOB TREX2 TPH2 MLC1 PEG10 NPHS1 CYSRT1 TMEM119 LCE3E PLA2G2F LIX1 SLC7A10 SLPI PEG3 PSORS1C2 PLD5 SPRR2G ZNF804B SLC22A31 KRT13 POMC KRT80 UNC5C SERPINA5 RERG PHOSPHO1 RBP7 SPRR5 IGFBPL1 SMPD3 CCDC177 BRINP3 SLC39A2 PCDH11X WNT1 KRT34 ACP7 WFDC5 IL23A FOXG1 ABCB4 KRTAP4-12 FAM153A SLC16A11 BARX1 SFRP4 EPYC PGLYRP4 GABRG3 NEXMIF LYPD5 ANXA1 TUBB4A ADGRG2 ABCB1 DPPA4 CNFN CENPV HP SERPINB7 CDH16 RNASE7

Column: CAC2-45-433-s001.xlsx-Suppl_Table_S9-Supplementary_Table_S9_Genes_with_significant_isoform_switches_in_matched_LNM_compared_to_primary_OSCC_q-value_0_05
Genes (106): CMC1 FCRLA UAP1 FGD3 SYNPO2 ARSK PTPN6 NF2 FBXL16 MB SCNN1D U2AF1 MYL6 KEAP1 CPNE7 CYB561A3 TNNI2 EGFLAM CENPP JADE3 PPP2R3B FMO1 KAZALD1 PLA2G4B IGSF6 CHI3L2 CHMP7 TNNT3 PCDHGA10 ALDH1A2 MGAT5 STAC3 PLB1 FAM110A VGLL4 SEPTIN9 SH2D3C PRKACB USO1 FGFR2 NFKBIZ PAX9 RAET1E SLK SLC44A2 ATP6V1C1 ARHGEF3 TMEM79 PLCD1 PRICKLE1 EPHB1 RASSF5 OLFM2 DHRS9 AMDHD1 RUMY1 IL9R RASGRP3 KCNN3 SLC25A25 NCOA4 AGER LYPD6B RAB3A ST6GAL1 CXCL12 RORC ANKRD35 EDARADD DBNDD1 TAPBP SRBD1 TFEC FURIN STS SNX10 SLC9A3 EEF1A2 RALBP1 SLC52A1 SEMA4A TBC1D14 PTK2B FLNC TMEM254 SNAP29 CRTAM UGT1A10 GHR MYO18A WDR31 RNGTT TNNC1 KCTD1 ACAP1 PINLYP PLOD2 MYL11 ACP7 MYL2 MAP1A TAOK3 WNT5A CDKN2C FCMR VSIG10L
